Paper: PMC12823057
Source: Rummagene, which extracts columns of genes from supplementary tables. Genes are given as human symbols even where the study used another organism, and not in the table's order.

Column: ijo-68-03-05848.nxml-Table_IV-Marker
Genes (7): CDX2 KRT7 KRT8 MUC1 MUC5AC S100P SMAD4
